Paper: PMC9166343
Source: Rummagene, which extracts columns of genes from supplementary tables. Genes are given as human symbols even where the study used another organism, and not in the table's order.

Column: 12885_2022_9706_MOESM1_ESM.docx-0-Gene
Caption: correlation of five prognosis PRGs with the levels of immunocyte infiltration in GBM (Table S**1**)  Additional file 1: Table S1. Correlation analysis of prognostic PRGs expression with immunocyte levels in TIMER database
Genes (5): CASP3, CASP9, GZMB, NLRP2, TP63
